Paper: PMC11569208
Source: Rummagene, which extracts columns of genes from supplementary tables. Genes are given as human symbols even where the study used another organism, and not in the table's order.

Column: 41598_2024_Article_76855.nxml-Table_1-Gene_ID
Genes (35): LHPP, EYA2, PTPN7, ILKAP, PPP1R10, PPP4R1, PPM1M, PPM1B, PSPH, PGAM4, PTPN20, PPP1R14A, DUSP6, PPP4C, SSH3, PTPN6, PPP1R16A, ENTPD2, ACYP1, THTPA, CTDSP1, INPP5E, DUSP26, CTDP1, SSU72, PLPP7, ACP2, PTER, G6PC3, PPP2R2C, ENPP7, PTPRO, ACP5, PFKFB2, PHOSPHO2

Column: 41598_2024_76855_MOESM1_ESM.docx-1-Gene
Genes (5): STAT1, IFITM1, ACP2, GAPDH, MX2
